Gene lists read by software from the paper's tables and supplementary files (Rummagene). Names were converted to human gene symbols, whatever the organism studied; row order is not kept.

Genes (20): SELENOF, WDR90, KRTAP19-5, CFAP44, DNMT3A, SLC2A5, FCGR2A, C8orf34, REST, BHLHA9, BEST1, GTF3C5, AP4S1, GABPB2, SPRR4, OR6C70, TET2, KLK8, MYOM1, NUP133
Column: 41467_2024_48190_MOESM1_ESM.pdf-0-GENE

Paper: PMC11076528
